Paper: PMC4708922
Source: Rummagene, which extracts columns of genes from supplementary tables. Genes are given as human symbols even where the study used another organism, and not in the table's order.

Column: rrv071.nxml--A_Radiation-responsive_genes
Caption: (B) The relationship between radiation-responsive and radiation- and cytokine-responsive genes and genes downstream of MYCEIF4G1GARTHLA-EMDM2PNO1TIMP2
Genes (39): AFDN, BNIP3L, BTBD10, CD70, CERS5, CLEC2B, CREBRF, CXCL11, DCAF13, EIF4G1, GAL, GART, HLA-E, LEPROT, MAK16, MDM2, NDFIP1, NSUN2, OPA3, PI4KB, PIK3IP1, PLXND1, PMM2, PNO1, PRKCB, PSMA3, PWP2, RBM28, RIN3, SEH1L, SNX3, TIMP2, TM4SF1, TMEM68, UBE2R2, WWC2, YPEL2, YPEL5, ZNF277

Column: rrv071.nxml--Treatment
Caption: (B) The relationship between radiation-responsive and radiation- and cytokine-responsive genes and genes downstream of MYCEIF4G1GARTHLA-EMDM2PNO1TIMP2
Genes (18): BRD4, CD28, FOS, IKBKB, IL13, IL2, IL3, MYCN, NFKB1, OGA, OSM, PGR, STAT5A, STAT5B, TGFB1, TP53, TP73, TREM1

Column: rrv071.nxml--Symbol
Caption: (B) The relationship between radiation-responsive and radiation- and cytokine-responsive genes and genes downstream of MYCEIF4G1GARTHLA-EMDM2PNO1TIMP2
Genes (6): EIF4G1, GART, HLA-E, MDM2, PNO1, TIMP2
